Gene lists read by software from the paper's tables and supplementary files (Rummagene). Names were converted to human gene symbols, whatever the organism studied; row order is not kept.

Genes (69): ADAMTS10, ADAMTS17, ALX1, ARCN1, ARL6, B3GLCT, BBS1, BBS10, BBS12, BBS2, BBS4, BBS5, BBS7, BBS9, COG1, COG4, COPB2, CREB3L1, CSGALNACT1, CYP2R1, DHCR7, DPAGT1, FN1, FZD2, HS2ST1, IFIH1, KAT6B, KDELR2, KIAA0753, KMT2D, LRRK1, LTBP1, MASP1, MBTPS1, MESD, MKKS, MTX2, MYO18B, NBAS, NPR3, NXN, P4HB, PAX3, PIK3C2A, PISD, PKDCC, POLR1B, PRKG2, RAB33B, RINT1, RPL13, SCUBE3, SGMS2, SLC10A7, SLC34A1, SLC35C1, SMAD6, SP7, SPARC, TAPT1, TONSL, TTC8, UFSP2, UNC45A, VDR, WBP11, WDPCP, ZNF687, ZSWIM6
Column: CGE-104-121-s002.docx-0-Approved_symbol

Genes (70): ADAMTS10, ADAMTS17, ALX1, ARCN1, ARL6, B3GLCT, BBS1, BBS10, BBS12, BBS2, BBS4, BBS5, BBS7, BBS9, COG1, COG4, COPB2, CREB3L1, CSGALNACT1, CYP2R1, DHCR7, DPAGT1, FN1, FZD2, HS2ST1, IFIH1, KAT6B, KDELR2, KIAA0753, KMT2D, LRRK1, LTBP1, MASP1, MBTPS1, MESD, MKKS, MTX2, MYO18B, NBAS, NPR3, NXN, P4HB, PAX3, PIK3C2A, PISD, PKDCC, POLR1B, PRKG2, RAB33B, RINT1, RPL13, SCUBE3, SGMS2, SLC10A7, SLC34A1, SLC35C1, SMAD6, SP7, SPARC, TAPT1, TENT5A, TONSL, TTC8, UFSP2, UNC45A, VDR, WBP11, WDPCP, ZNF687, ZSWIM6
Column: CGE-104-121-s002.docx-0-HGNC_ID

Paper: PMC10952701
